Source: Rummagene, which extracts columns of genes from supplementary tables. Genes are given as human symbols even where the study used another organism, and not in the table's order.

Genes (43): ADAMTSL3, BEND6, C1QL4, CACNA1H, CALB2, CASQ2, CD109, CNTN4, COLGALT2, CSRP1, CTBS, DGKB, DIP2C, EMILIN1, FNDC1, GPR37L1, GRIA4, GRIN3B, GRP, HOXC10, HOXD10, HRC, KCNH2, KCNN3, KRT80, LRRTM1, MAL, MEIS1, MEIS2, PDZRN4, PWWP3B, RAB3C, RYR3, SHISAL1, SLC18A3, SOX10, SPARCL1, SRL, TCF7, TMEM200C, TNC, TNXB, VIPR2
Column: msystems.01500-24-s0007.xlsx-Sheet1-Unnamed_1

Genes (93): ADORA3, APOE, ARHGAP4, BCL2A1, BLK, BTK, C1orf105, CARD11, CCR1, CCR6, CCR7, CD180, CD22, CD28, CD37, CD40LG, CD53, CD72, CD79A, CD79B, CD84, CELF5, CLEC17A, CLNK, CNR2, CORO1A, CXCL10, CXCL9, CXCR4, CXCR5, CYFIP2, DDN, DNASE1L3, DOCK2, DUSP2, EHD3, FCMR, FCRL1, FCRL3, GCSAM, GPR174, GPR183, HAVCR2, HLA-DOB, ICOS, IDO1, IKZF1, IL12B, IL16, IL21R, IL22RA2, IL27, IL7R, KIAA0040, KLK7, LCP1, LEF1, LPXN, LY86, MAP4K1, MAP4K2, MILR1, MNDA, NAPSA, OAS2, P2RY10, PIK3AP1, PLA2G2D, PLEK, POU2AF1, RASAL1, RCSD1, RGS13, RHOH, RIPOR2, S1PR4, SCIMP, SH2D1A, SLAMF1, SLAMF6, SLC2A4, SULT2B1, SYK, TMEM163, TNFRSF13C, TNFRSF4, TNFRSF9, TP73, TRH, VAV1, WDFY4, ZC3H12D, ZNF70
Column: msystems.01500-24-s0008.xlsx-Sheet1-Unnamed_1

Paper: PMC11834408
